Paper: PMC11702032
Gene lists read by software from the paper's tables and supplementary files (Rummagene). Names were converted to human gene symbols, whatever the organism studied; row order is not kept.

Column: 12864_2024_Article_11195.nxml-Table_1-Group
Genes (9): F3, F2, C2, ATP5PF, F5, C3, C4A, C6, C5
